Gene lists read by software from the paper's tables and supplementary files (Rummagene). Names were converted to human gene symbols, whatever the organism studied; row order is not kept.

Genes (155): PRKCB DLG2 TSPAN13 DAPK2 IPO11 SLFN13 LIN7C CAV2 UTRN DCUN1D5 KLF15 SERPINE2 PTS FNBP1 WWC2 BMPER DNAJC12 SLC39A8 CACHD1 KCNQ5 CHN2 CCND1 TSC22D3 SRP19 ENPP1 TOX2 CDH8 CNDP2 SPRY4 TMEM47 PPP2R2A DIAPH3 SH2B3 NETO1 CAV1 IGF2BP1 RTKN2 PPARGC1B SORD PDSS1 DHRS3 ERI1 MYEOV TES NUF2 CCNA1 TIPIN DUSP4 NKX2-2 ADRA2C SMPD1 TMEM209 ARC IER3 PARD6B CPEB2 SPATA6L SPRED2 DAB1 PCDH8 LINGO2 ARHGAP26 SEL1L EIF4E STEAP1 OLFM3 CNTNAP2 CHORDC1 LDLRAD4 HOOK1 PHOSPHO1 DENR UGT3A2 SLC24A3 LOXHD1 ID4 EZH2 CYYR1 ADRB3 BEST1 XRCC2 FARSB THAP1 UFM1 KCNN1 MRPL3 FEZF1 SLC38A1 CCNC KCNA2 LY96 ACTA2 AHR ATP1A1 ARHGAP20 GNG12 ETV1 IL1RAP PTPRK FLRT2 MANEA SPDL1 IKZF2 NEGR1 PALS1 PDGFC CYP4F22 TMEM71 NTN1 BMPR1B ROR1 CACNA2D1 SCOC RUMY4 PM20D2 TMX3 PLSCR1 CYP7B1 RCOR1 CARD11 PAPPA WWOX GRK5 VRK1 OLFM1 DAW1 TPSAB1 NCKAP1 RGS17 CYRIA TBC1D15 EIF5A2 CYRIB AP1S3 BCAT1 MACIR ELL2 LAMB3 DGKD FCGRT GFRA2 SYT1 ME1 TNFAIP6 RAB3IP ETV5 LYRM7 AMN1 EPHA5 TMEM68 RBM11 PTGER3 UTS2 QTMAN YES1
Column: 44319_2025_552_MOESM1_ESM.xlsx-Table_EV1-Table_EV1_EWS_FLI1_sensitive_gene_targets

Genes (193): MIB1 KLHL13 DCDC2 IGF1 VEGFA DUSP26 IQGAP2 DEK LPAR4 ADRB3 XXYLT1 ZKSCAN2 GNG12 GRK5 POU3F1 DBR1 GFRA2 GSTM4 SLC5A6 PROSER2 MTFP1 CDH23 TSPAN13 POLA1 LOXHD1 SPDL1 FCGRT APOH TNS1 FEZF1 PHOSPHO1 RFC5 CMIP ZNF423 NLGN4X CDCA7L FLRT2 KCTD3 POC1B SNX18 CDH12 MIS18BP1 STEAP1 PXN CNTNAP2 RIBC2 SLC24A3 SEC11C TRPM4 MYCN PRRT4 RUNX3 ADRB1 KCNQ5 RNF152 RUMY4 MTSS1 DNAJC12 LRRC20 SLCO4A1 ASAP2 DAB1 KDSR RGS17 PPFIA1 CASP8AP2 NCAPG2 DDX11 MAFB BMPER CDH8 CDH7 TOX2 PPARGC1B SH2B3 OLFM1 USP1 SPRY2 IPO11 COL13A1 ERI1 EZH2 BRIP1 SMPD1 OR4E2 DUSP6 APOL6 CPNE7 SKA3 SPATA13 UTS2 ETV1 ARHGAP26 PAPPA TMEM71 GRIK2 GPD2 TRIB1 VSTM2L PUS7 KMO FARSB XRCC2 VRK1 MYOM2 RTKN2 ROBO2 TNNI3 NRG1 KCNE3 ENC1 LAMB3 NETO1 PLSCR1 DIAPH3 MYO10 TSPAN2 MMS22L ANKRD9 MN1 MMD A4GALT AUTS2 PFKP NKD2 PPP1R1A ST3GAL3 IL1RAP EXT1 SLX4IP EFNA5 SERPINE2 DOCK10 NUF2 MAPT ECT2 CLMP OLFM3 CD58 NCAM2 CELSR1 RAD51B FJX1 CDKN2AIP VAV1 LINGO2 APCDD1 TUBGCP5 TIPIN PTGER3 ASIC2 GAS2L3 MCM3 LRRC8B NAF1 ROR1 CYP4F22 CHAF1B FOXP1 ETV5 TMEM229A SLC19A3 RFC4 SLAIN1 MCM5 NKX2-2 IRS2 STARD13 KLF11 PRR5L CHAF1A PDIA5 PCDH8 AHR NEGR1 CDCA2 PRKCB SSH1 PLK1 KCNN1 KCNA2 TMEM132B RAD18 IGSF3 TRIB2 HMGB1 POLE SIRPA SHROOM4 CDK14 NCAPG PDE4A QTMAN
Column: 44319_2025_552_MOESM1_ESM.xlsx-Table_EV1-Unnamed_1

Genes (1261): TPSAB1 ZFHX4 JADE3 NMI ZCCHC7 UVRAG TMEM229A PPP4R3B KIF13B GDF6 HTT AMN1 BCAS4 LINGO1 LRRC8D SNRPC CTNNA1 ZFP91 MAP3K7 QRICH1 HCN2 ACTN2 SUPT5H HMCN1 REEP3 POT1 SPATA6L EXOC2 COPB2 CHN2 KCNQ5 PGS1 IQGAP2 TSPYL5 CACHD1 OFD1 GSTM4 LAMB1 TMEM135 FASTKD2 FEZF1 CTTNBP2 SLC24A3 NTN1 LDB2 RNF141 SV2C LRRC20 TRAFD1 CRISPLD1 PHAX NTPCR FAT4 A4GALT PIK3C3 CCNJL COL25A1 PDGFC TMEM171 VPS4B VPS13C PKP4 BASP1 GORASP2 TPGS1 PALS1 PPM1F TENT5A TBC1D15 FAR2 PELO TES HSPH1 VAV1 TPM3 NAALAD2 JAM3 UTRN C5orf15 NEO1 AKAP7 ZNF384 KIAA1217 DAPK1 GOLM2 FAM43A TGFBR2 ARL15 ADGRG2 SPRED2 PFDN4 TSLIG3A NTS ZFP64 SEC11C MACF1 MFF TMEM259 ARHGAP42 GALNT2 ANTXR1 USP6NL CYP7B1 CAV1 NCOA7 PRKD1 EPHA5 SPDL1 RPS27 RERE ANKRD50 TBL1XR1 LGR5 NSFL1C CDS2 ADARB1 PROSER2 JARID2 RPS19 CDC5L RPS6KA2 PABPC1 RNF217 CPNE7 ANO4 ASB6 UGT3A2 GORAB UQCRC2 FARSB PRR5L FTO ATXN7L1 BZW1 TTC21B DLC1 GPR39 RPE SCAMP5 WRN BMPER DCBLD2 ANXA7 FN1 SYT6 LRRC40 XRCC1 TIMM21 DLGAP1 WDR27 USP20 OR4E2 ADRB1 LLPH FAM78A SALL2 PCDH8 CALD1 CELSR1 HNRNPA3 EPS15 ZNF136 RASA3 SHQ1 LPP PCDH10 RAB2A LRSAM1 SOCS2 RDX STEAP2 PDGFD CCND1 GFOD1 SCNN1G SLC25A11 ZSWIM6 IFI44 PTPRK SORD NEDD4L NR2F2 SRGAP1 STAT1 MMS22L PHTF2 DNAJB6 TNS1 FAM50B PAG1 FKBP1A GARRE1 UBR4 ECT2 B3GAT3 SLCO4A1 NDNF ATP5MC3 CETN3 CEP95 PIP4K2A TMEM132B ARF6 TARS1 SCOC COLGALT1 RAD51B LARS1 DAD1 KCNN1 DYNC1I2 ELL2 LRRC1 PDIA5 GNG12 WDR35 CRBN SIPA1L2 HDAC9 FANCL TTC23 PCDH17 LIN7C NKX2-2 ETS1 SYT1 ERGIC2 LAMB3 ZNF326 TAFA2 FBRSL1 HSD17B7 LOXHD1 COX7B LPAR4 CCNT1 KIF21A NABP1 IGF1 ISY1-RAB43 FOS RAB3B BCAT1 L3MBTL3 CAMTA1 STAG2 THNSL1 MCM3 DDX39B SULT1E1 NCAPG2 NPY5R NR1H2 SMARCA2 NCOR2 HAPSTR1 KDM4C C6orf141 APAF1 TAFA5 RHOD TAMM41 PTGS2 CCDC71L GLUD2 ENDOV RPL10A SPATA13 RAD21 ID2 DCK GLG1 DCLK2 MBNL2 AUTS2 SBF2 WDR73 ARFGEF2 CEP85L PDXDC1 IGFBP2 PARG CARD8 CNTN4 GAS2L3 S1PR3 MAP2K2 RPL37A COG6 CBLB GPD2 VASH1 KIAA1958 RLIM TFAP2A ZNF699 MAN2A1 C11orf58 YES1 CPEB2 PRDX1 XG TANK SNAI2 SHROOM4 SOX9 CDK19 EIF5 RUBCNL OPA1 IL17RD QTRT2 POU3F1 PANK1 SHTN1 MAP3K5 SSBP2 SMPD1 PLXNC1 EPHA4 PTPN1 ZNF703 FREM1 PAX3 RNF152 RUMY4 MCPH1 PDSS1 IGSF3 PXN TRAK1 TBPL1 KATNAL1 CHAF1A ADRB3 HACE1 PTS MTSS1 EXT1 MICALL2 HES1 HBS1L JAZF1 TCEANC2 LMLN SMPDL3A ID4 LCP1 CCNC TMEM117 DAAM2 SLIT2 DHX40 UBE3D TPTE2 UBE2D3 ACTR10 ARHGAP10 NUDT12 CAV2 DDX10 NSRP1 CADPS2 ROR1 SLC25A4 ZZZ3 SYTL2 LPIN1 EPHA3 MAFA CXADR GRP ELP3 ROBO2 ADGRB3 MFN2 NSMCE1 PDP1 RPL17-C18orf32 RNF144A ING3 CDKAL1 LRFN5 TMEM71 ZBED11 VMP1 RNASEH2B TMEM38A LRRC28 RCOR1 ECI2 AFDN ZFC3H1 EXT2 NBPF9 RIBC2 TENT4A CALCRL UFL1 TMEM100 PTPN4 IREB2 ERCC6L2 KLF11 CNOT2 KRABD4 UXS1 BCR DDX11 SMARCAL1 USP9X MANEA BMPR1B APOH SPOCK1 NKD2 KDM4B MSRB3 ATP6V1A LURAP1L REPIN1 STYXL1 MDFIC RREB1 MAPK14 RUNX3 RFC5 SH3PXD2A DCTD MRPL57 MRPS23 MMADHC NCAPG CDC42EP4 LYPLAL1 DIAPH2 AURKAIP1 JAKMIP2 ARHGAP5 CKLF ANKRD9 ZNF507 CMIP EZH2 NRCAM UBAC1 SHISAL1 TULP4 DCP1B PPP1CC FUT8 UTP25 GNRH1 LIN7A PCDH20 SLC7A11 DKK2 PPARGC1B ICE1 TMEM47 VPS13A EFNA5 NAF1 MGMT CCDC74B H2AC6 SNX19 ENPP1 PLCB1 MTFP1 THAP1 ADRA2C GATA3 TRPS1 RGS17 ZNF281 DRD1 RSBN1 UTS2 SLC38A6 PLEKHA8 LY96 DPYD CDH23 ITGB2 RGS2 SLC5A6 PTPN14 APLF SNX7 MARCHF7 RAB3IP XXYLT1 ADGRG7 HNRNPLL TPT1 UFM1 STEAP1 ASAP1 GNAQ SLC41A3 DAPK2 TMEFF2 MAGI1 NETO1 PLXDC2 ZEB2 TPCN1 ARHGAP20 KDSR NFIA TIPIN HS3ST4 BTBD7 NDST4 NDUFC1 BEND5 HUWE1 SKA3 RBP1 CITED2 PRKCB SLC35B3 YPEL5 NT5DC3 TMOD3 HACD2 STX1A SLC25A37 WDFY3 PIK3R1 TOX2 CFH FOCAD C1orf226 SNX5 AQP1 PRKN PIGC LRATD2 NOS1AP RSU1 RHOH CYP4F22 PCDH11X SLC2A13 DGKD TNC MYCN USP13 MSI2 NAMPT RIPK4 FNBP1 TSPAN13 WWC2 KCNE3 DOCK10 APOL6 SARAF SOX2 MAML2 KLF15 CEP164 SLC4A2 CACNA2D1 IRF2 TSPAN14 MARCHF1 COL6A1 SLC39A8 COMMD8 DZIP3 SENP6 MAGI3 MYPN TARDBP SOX6 NUF2 RHPN2 PAPSS1 CDH8 CYRIB SLC37A1 ZNF532 OSBPL7 DUSP6 ADCK1 LMO2 RBFOX2 COL21A1 VSTM2L PLEKHG3 RGS12 EEF1A1 NXT2 ATF4 CTIF RGS16 TRIM35 DCUN1D5 DHX35 AEBP2 KIT THOC7 API5 AP1S3 ASB1 FKBP14 RAB43 MAPT SPATA6 PIH1D1 GALM MSC FAM241A NRIP1 TRIM27 TMEM183A PRKAR1A SH3BP4 CHMP2B PPCDC NRG1 YAP1 CUL1 DIAPH3 SIRPA SSH1 ATP11A PRRG1 COX7C EPHA7 ROBO1 TLE3 ARF3 PCDHGB2 WRNIP1 DSEL ADA2 RASAL2 SKI MRPS14 NUDT4 MEIS1 CCDC66 FRK SERPINE2 CNKSR3 RBBP6 SLC38A2 LRCH3 SIAH2 KMO JCAD RBMS1 TMEM209 EPC2 MYC PDZD8 FER TRMT9B GFM2 DUSP26 ITM2C LINGO2 IER2 IRX3 TTL PARD3 PDCD6IP ETV6 CASK GSK3B MIMS1 PLSCR1 DEK TET2 CDCA7L PBLD TRMT112 SPRY2 STK11IP ZC3H12C ERMARD AHR SRP19 MCM5 ITPRID2 LEMD2 SSR1 SEMA4C CYP2R1 CD83 NEGR1 ASXL1 GPC6 PHC3 SCARB1 PCCA KBTBD4 MEF2A APCDD1 CLPTM1 CYYR1 CDKN2AIP PDE4D ATG4C CYRIA NCAM2 TMTC3 HERC1 ATAD2B RGS5 FUNDC1 NELL2 USP28 PIK3C2A PRRT4 TAPT1 SEC31A RPS11 AP2S1 KCNE4 IFTAP CLYBL ARSJ TSC22D2 TRIB2 KIFC3 GFRA2 TSN XPR1 SEL1L AP3B1 SDR39U1 CNNM4 FLOT2 TMX3 ARC ERRFI1 BPNT2 RRAGA GIT2 BTBD10 CLMP MIS18BP1 CEP350 TFB1M UBFD1 SLFN13 ITM2A KLF12 IPO11 COMMD3 WWOX FCGRT DROSHA SCAPER PPP2R2A VEGFA TCF12 PSMD5 SLITRK3 KLHL29 ATP11B LAMC1 CLK4 VAV2 ARRDC2 HSBP1 APMAP RGL1 NMD3 FBXO8 LHFPL6 SNRPB EFHC1 METTL24 PKDCC FAM135A NECTIN3 PHLDA3 DNAJB9 MRPL22 SUN1 KTN1 MYO1C GCFC2 PAM MMUT TFAP2B NEK11 IGSF21 LRCH1 AFF1 SYNE1 RASSF3 IFT81 CDK14 CCDC169-SOHLH2 CCNY IL1RAP DPYSL2 AMOTL2 ZNF423 LSAMP EIF4E SDC3 ANXA2 XPNPEP1 POC1B USP3 TNFAIP6 ME1 KLHL13 LENG8 MN1 SH2B3 MYO10 XRCC2 TMEM68 ADO ARRDC3 CNDP2 NEK7 DNAJC27 EPC1 ADK RHOJ RBM39 MACROH2A2 LRP6 GRK5 PUS7 LMO3 ST6GALNAC6 BZW2 SPRY4 ZC2HC1A H6PD CCDC6 VTA1 ZNF18 ACADM SEPTIN7 LDLRAD4 KDM5A SLC15A4 SULF1 KLF6 CPE SLC18A3 SNRPB2 MIB1 FAM3C QTMAN GABARAPL1 ZKSCAN2 PDE4B MB21D2 CHORDC1 CEACAM6 PPFIA1 NEU4 SLCO5A1 PTGER3 KRTAP4-9 MFGE8 ERBB4 ALS2 EXOC6B NMNAT3 BRIP1 C6 SMG1 ARHGAP18 STXBP4 GPR176 AHCYL2 SOCS6 SNX18 CERS4 IPO5 MRPL12 GLI3 BLTP1 TSC22D3 HMGB1 PEX2 NAA35 MRPS5 KCTD3 LYRM7 AADAT MTMR9 MISO1 TSHZ2 DAB1 DAW1 KATNB1 HSPA13 ASCC3 COL13A1 MFHAS1 PCNX1 MAP2K5 LYN ST3GAL1 GLCCI1 DNAJC7 ATL2 MDM4 SEC62 MEX3C KIRREL1 TENM2 KYNU UHRF2 SLC10A7 ARMC1 MMD BEST1 NTNG1 F2R PSMC4 METTL14 SMARCC1 SRP68 POLE GPSM3 ZMAT3 MACIR MAP3K10 MAPK1 NHSL1 CHD2 POLR2H SH3GL3 MYL12B PLD5 SLC35F3 OCRL PARD6B OTUD1 SRP9 YIPF5 ADRA1D LMO4 POLA1 ARHGEF35 CDK12 CCK CARD11 FGGY CCNG1 ASIC2 VPS13B DHRS3 GJA1 LRIG1 SPATA7 DYNC1H1 UGCG MYO1B EIPR1 PRNP SPRED1 CD58 CSRNP3 TNKS TMEM44 RFC4 C11orf71 NLGN4X RNF121 LAMA4 GLRX3 MAPK1IP1L MZT1 EIF5A2 ACTA2 MAFB STX2 NT5E RXYLT1 IGF2BP1 TGFBI CCDC186 ZFAND3 FAM217B STK32B IRS1 BBS9 PDLIM5 ANAPC4 EHD1 TRHDE SLX4IP TM2D1 PTBP2 NECTIN1 FJX1 CASP8AP2 AMACR GRK3 ZNF217 RAB3GAP2 KCNA2 NNT RPS6KA5 ELAC2 BACE2 EYA1 ABLIM1 EMCN DNAJC12 TRAPPC9 SLAIN1 KIF5B RBM12B ZNF395 CA12 ENPEP TRIM11 SEMA3D SZT2 CYREN GCA KIN ANO6 RAPGEF2 GRIK2 BFSP1 PURA SRBD1 UPP1 LRIG3 EXOSC4 RBMS3 CAND1 TLE2 ENC1 TRPM4 DBR1 PAPPA MAB21L3 IRS2 CIC RAD18 COL1A2 ATG16L1 TNNI3 NOL9 PM20D2 TCF4 IDNK LIMCH1 AMY2B SLITRK6 LRBA MICU2 ANKMY2 TUBGCP5 ABHD13 PTPRS POU4F1 PATL1 FAM110B ATXN7L3B LRP1B PIGA VRK1 SYPL1 RAPGEF6 PLK1 PUF60 ABI3BP NFKBIZ IER3 PXDN TMEM18 VAX1 RBM15 HOOK1 INTU PRDM2 DYM LRRC4C NCKAP5 RBM11 SETBP1 CER1 KDM3A RALGAPA2 ST3GAL4 ZNF143 TLE1 P2RY1 OAT RNF182 SNRPF ABHD6 DTNBP1 MYEOV ARHGEF5 CNTNAP2 SEMA3C ZNF704 KALRN SUCO LYRM4 XPC RPS7 ST3GAL3 CCNA1 DNAAF5 MATCAP2 USP1 CAST PJA1 EBAG9 CLDN1 SSR3 RTKN2 FANCF SLC36A4 DLG5 CAPRIN1 CHSY1 PPP3CA XAGE1A GXYLT1 FZD8 ETV1 IGF2R BCKDHB DCDC2 ATP6V1H METTL22 SEMA6D ANXA5 KLHL28 WWC3 ANKFY1 ZNF8 CDC42BPB BRWD1 TMEM121 STARD13 SCUBE1 ERLIN2 ETV5 P4HB RRAGC GRWD1 USP46 CDH7 EIF3H RBMX PHLDB2 ZNF286A CDH11 GOLGA8B NCOA4 RAPH1 NDUFA3 CDCA2 HBA2 ERI1 SPIN1 SEPTIN10 EPG5 TASP1 GALNT7 PHOSPHO1 SRGAP2C WDR70 MYOM2 ZDHHC20 ARHGAP26 PRDX4 ASAP2 KCTD10 ZDHHC3 PCDH18 SLC25A21 ERCC1 TRAM1L1 RIDA PPP1R1A TP63 ATP11C CDH12 DCTN2 ZNF608 MRPL15 NOP14 PFKP TPCN2 PALLD PTPN13 PCSK2 OLFM1 TBC1D4 CHAF1B MRPL3 ATP1A1 IKZF2 MLX SCAMP4 ZNF48 ADCY9 CD24 BAHCC1 SLC19A3 METTL15 TSHZ3 SEC14L1 LIFR SLC38A1 CPNE4 SEC23A HLCS IGSF10 PSAT1 EXOC4 TMEM45A DENR SEMA3A NRDC TRIB1 CACNB2 CABLES1 DDR2 ACVR2A NSUN3 OLFM3 NAA38 LRRC8B MTERF1 PTK2 HSF2BP DUSP4 NCKAP1 RPN1 ADPRM ANKRD44 PRMT6 DLG2 RASSF4 AGAP1 TSPAN2 SWAP70 EDNRA OARD1 PDE4A FLRT2 C3orf38 TUT7 FOXP1
Column: 44319_2025_552_MOESM5_ESM.xlsx-Sheet1-Unnamed_1; 44319_2025_552_MOESM8_ESM.xlsx-Sheet1-Unnamed_1

Genes (148): RGS17 ARHGAP26 CAV1 LAMB3 TMEM47 ARC DGKD SRP19 TPSAB1 FEZF1 PRKCB ME1 PHOSPHO1 SCOC CDH8 ARHGAP20 DCUN1D5 OLFM3 KCNA2 SLFN13 ERI1 ENPP1 YES1 BCAT1 BEST1 IGF2BP1 SPATA6L FNBP1 LYRM7 GNG12 POU3F1 DIAPH3 RBM11 KCNQ5 CHAF1A PLSCR1 IPO11 MACIR SERPINE2 ELL2 SLC39A8 DAW1 CCNC TSPAN13 UTS2 PM20D2 PARD6B ACTA2 CPEB2 PDGFC LOXHD1 GRK5 TNFAIP6 TSC22D3 AMN1 SPDL1 PAPPA TMEM209 PPP2R2A SYT1 CYRIA EZH2 KCNN1 DAPK2 AHR OLFM1 UGT3A2 DNAJC12 BMPR1B HOOK1 MYEOV NEGR1 CYYR1 CACNA2D1 ROR1 CCNA1 DENR UFM1 TBC1D15 EPHA5 SLC38A1 MRPL3 TMX3 DAB1 PPARGC1B NKX2-2 TIPIN RUMY4 SPRED2 PALS1 TOX2 CHORDC1 WWOX RCOR1 FCGRT RAB3IP TUBGCP5 DHRS3 LINGO2 CNDP2 DLG2 NUF2 NCAPG XRCC2 NCKAP1 CAV2 SMPD1 CACHD1 CYRIB TES PDSS1 EIF5A2 THAP1 CHN2 ATP1A1 PTGER3 NETO1 CYP4F22 RTKN2 CCND1 QTMAN NTN1 KLF15 LIN7C PTPRK CYP7B1 PTS IL1RAP LDLRAD4 SORD CNTNAP2 ADRB3 ADRA2C TMEM68 IER3 DUSP4 STEAP1 SPRY4 ETV5 FLRT2 IKZF2 FARSB VRK1 MAFB WWC2 SLC24A3 ETV1 SH2B3
Column: 44319_2025_552_MOESM6_ESM.xlsx-Sheet1-Unnamed_1

Genes (174): ASIC2 FARSB APOL6 APCDD1 CLMP SSH1 RTKN2 ZNF423 TOX2 SPDL1 MN1 TSPAN13 SPATA13 OLFM1 ANKRD9 NCAM2 PLK1 GAS2L3 MYCN MTFP1 TNS1 NKX2-2 MCM3 TRPM4 POLA1 PDE4A NCAPG SEC11C NAF1 SLC24A3 PXN PRRT4 PHOSPHO1 RAD18 GRK5 PPP1R1A ST3GAL3 STARD13 SMPD1 USP1 ETV5 FLRT2 NKD2 TIPIN KLF11 DEK IQGAP2 CDH23 ROR1 VAV1 NLGN4X COL13A1 MTSS1 MCM5 PRKCB SNX18 EXT1 LOXHD1 IRS2 CASP8AP2 ARHGAP26 DNAJC12 AUTS2 APOH A4GALT SKA3 TRIB1 TMEM132B MYO10 KDSR LINGO2 RIBC2 KLHL13 FOXP1 PCDH8 FEZF1 DUSP6 SLC19A3 ASAP2 SIRPA RUMY4 CHAF1A KCNA2 ROBO2 CDH7 KMO PDIA5 IL1RAP SERPINE2 PPARGC1B ADRB3 VRK1 OR4E2 KCNN1 EZH2 NRG1 PRR5L CDKN2AIP MIS18BP1 NUF2 SLX4IP GNG12 PAPPA SLAIN1 RAD51B QTMAN TUBGCP5 NCAPG2 SH2B3 DCDC2 GRIK2 CYP4F22 MAPT DUSP26 MMS22L DAB1 DIAPH3 DOCK10 CD58 CDK14 HMGB1 TNNI3 IGF1 POU3F1 ZKSCAN2 SHROOM4 RNF152 FCGRT GSTM4 VSTM2L IGSF3 LPAR4 KCTD3 UTS2 ETV1 RGS17 TMEM229A POC1B RFC5 PTGER3 ADRB1 GFRA2 STEAP1 OLFM3 BMPER ECT2 PFKP TRIB2 MMD DDX11 RUNX3 LRRC20 CDH12 PROSER2 NEGR1 ERI1 PLSCR1 IPO11 KCNE3 CMIP POLE MYOM2 KCNQ5 AHR MAFB VEGFA PPFIA1 CPNE7 TMEM71 SLCO4A1 LAMB3 XRCC2 XXYLT1 DBR1
Column: 44319_2025_552_MOESM7_ESM.xlsx-Sheet1-Unnamed_1

Genes (205): ACSF2 GAB1 STC1 SYNE3 UNC5B SLC35F1 LGALS3 INPP4B UNC80 SERTAD4 ARHGAP26 SEMA3F SYNPO PLCB1 FBLN1 FBN1 RASGRF1 CACNG5 DHRS3 NRGN ZNF792 MYORG ABCA1 SCN4B CA11 SPX DAB2IP TSPAN18 SH3TC1 NRP1 C3 TIAM1 TMEM100 SHROOM2 RBP1 SYK SESN3 HIF3A SEMA5B SYTL1 COL7A1 KRT17 INKA1 CACNA1G PPFIBP2 HBA2 ARHGEF40 SORL1 TRPM8 HR SPARC VCAM1 INKA2 ANO4 BMP5 RARG COL16A1 ROR2 DEPP1 TPRG1 PCOLCE LRRC17 ELK3 C1orf54 NEDD9 RTL5 PCTP TTLL6 SERPINF1 FERMT3 ST8SIA5 MYOF NCOR2 CACNA2D4 PCDH12 VASN PLD1 PLEKHG1 STING1 TLE6 PAG1 FCGBP IL2RB CCDC80 NDNF SEMA3C LRRC10B SPARCL1 FBLN5 ITGB5 PROKR1 AMOT DACT2 KREMEN1 SCX TGFBI ADGRA2 LIPH GRAMD1C TMEM72 UBA7 CUBN UNCX DCN ANKRD6 VAV1 GLRX KCNH2 COL1A2 MERTK ACP3 SOX18 ABCG1 CD79B GPR153 SIRPB2 SLC7A8 TMEM37 COL1A1 VMO1 P2RX1 GRIP2 CTSK ESRRB COL21A1 SSBP2 NRXN2 GLI1 BTBD17 CREB3L1 PDGFRB SAMD14 CACNA1I PKHD1 TCF7L1 QPRT LDLRAD4 B4GALT6 DGKK STAC2 TNNT1 TSPAN11 BTBD19 SLC15A2 EMILIN1 IL33 S100A4 TMEM171 INPP5D TMEM119 CDK18 LOXL1 SCN9A PCDHGC3 EMCN C1QTNF1 SUCNR1 UNC13A ECSCR OLFML2A TMT1A NFATC4 ZNF423 CD248 GSN CFAP251 PPP1R1B ECM1 NID2 ADA2 IGDCC4 PCBP3 MAFA MAML2 CD82 APOL4 MCEMP1 ITM2C IGSF21 NYNRIN COL5A1 BCL9L RASD2 SERPING1 PALLD PHLDB2 MLC1 FGF12 MFAP4 ACOX2 KCNN3 TMEM176A RAC2 BGN STON2 NTN1 PIK3CG DTNA S100A10 ZNF467 AADACL4 ABCA6 FREM2 ANXA1 ARHGDIB
Column: 44319_2025_552_MOESM9_ESM.xlsx-Sheet1-Dataset_EV5_MLL3_4_DKO_DEGs_including_log2FC_and_padjust_values_in_A673_and_SKNMC_cells

Genes (136): ISLR PLD1 ECM1 BGN ARHGEF16 CTCFL BRINP1 APOD STING1 GRHL3 ANTXR2 VCAM1 MAPK4 RTN1 PCDHGC3 WNT6 CRYBG1 RHOB IGF1 SYNGR4 AMOT SLC9A9 PLEKHG1 MSX2 CRYBA2 KCNMA1 VASN MAFA PARVG C3AR1 SEMA5B S100A4 PTPN6 UNCX PCOLCE CD248 BTBD17 ZBTB7C SLC7A8 LIMA1 ROBO2 MYH15 RUNX1T1 FRMD6 DRD1 KRT25 RGS3 ARC INKA1 ARHGDIB ADA2 FAP PDLIM2 ARTN KRT18 IGFBP5 IL11RA TNFRSF25 CCDC9B CDH3 MC1R NRXN2 CD79A PDGFRB AIF1 PCDHGC5 TTC23 TBX3 S100A2 WAS TMEM171 WNT10A ESPNL KIF25 GPSM3 PLEKHG5 SPARC SERPINF1 HAPLN3 MSX1 COL9A2 SYT5 BIRC7 CCDC69 SLC7A7 DOK2 ADCY7 KLHDC7B OTOF GAP43 SEMA3C ARID5B LOXL1 ARHGAP9 KCNN4 SLC16A4 TMEM100 MLC1 NLRP1 NSG2 KRT17 CTSK GPR156 COL16A1 CHRM1 DCN EMP3 DTNA CES1 COL5A1 ANXA1 RTL1 SOX18 ACVRL1 SLCO1C1 SRRM4 KCNF1 KRT8 STRA6 SOAT2 LCN10 FAM167A VAV1 LRRN4CL SLC26A7 EMP1 HOXC4 L1TD1 CSF3R SOX9 S100B GPR17 OLFM1 CYP20A1 L1CAM SCML4
Column: 44319_2025_552_MOESM9_ESM.xlsx-Sheet1-Unnamed_5

Genes (786): ADRB3 RCOR2 HSD11B2 TMEM37 SHANK1 TNFRSF21 PROK2 LRRC4C STOM NRARP EDA IGFBP4 LGR4 SEMA3G GPR137B NR1D1 ZEB2 MYOM2 ABI3 DUSP9 TIMM8A COL19A1 SV2B DHRS3 STC1 UNC79 ADGRB3 P2RX5 NHERF2 RASGRP2 LBH PKHD1 STEAP1 TLCD1 CNOT12 AHDC1 GRAMD1B TEX15 THRA PCDH9 VASN PADI1 RASD2 FAM181B LRATD2 WDR43 FLRT3 DAB2IP UBE3D NOTCH1 SLC19A3 CRACR2B SRRM4 CHRM2 KSR1 SLCO4A1 IGF1 NTNG1 PRR5L SYTL5 SHB IGSF9 EMILIN1 PCDH8 TP63 TAF11L11 C1orf226 DGKI ADRA1D PDE1B NLGN4X PHLDA3 SLITRK6 HSD17B2 SH3TC1 NEUROD6 MET CCL26 KLF16 RARA ADGRF3 HCN1 SERTAD4 NTNG2 MYCN KIF19 VAV1 SLC2A6 TIMP3 L1TD1 CDH8 PRRX2 ARRB1 RAB26 NSG2 PTGER4 PTCHD4 LIMCH1 LIMS2 STX1A SCNN1G STEAP2 VSTM2L DLC1 KIF26A KIFC3 CHAT CER1 SYN1 ADARB2 FCGBP YPEL5 LRRFIP1 ACKR3 LDB2 SAMD5 ATOSB SH3BP4 EXT1 NTN3 ANKRD63 SEMA3C ADRB1 ALKBH2 ARTN IGF2BP1 SOHLH1 EGFLAM GLI3 POU3F1 RAB3IL1 GPR39 AMPD2 RIPK4 GYG2 MROH2A SMPD1 RGS4 AK4 TPSG1 IRS2 FAT4 PBX1 ETV5 LHFPL6 GRK5 SNX18 ITPK1 GFRA2 ZFP36L1 TMEM171 LFNG KIAA1217 MYEOV PER1 MUC3A PHOSPHO1 KCNF1 PRRT4 AEN EPHA2 POU4F2 GAS1 ABTB2 NDST4 EXOC3L4 ZIC2 SYNPO ROR1 SGK1 PREX1 BCL6 GPSM1 HDAC9 ALCAM HS3ST2 CACNA1I CYP26B1 PTPRC CYP4F22 TAF11L12 LHX9 CDH11 CRB2 C22orf15 RRS1 KCNJ12 SLC29A1 TRDN ARHGEF3 LRP8 IRAG1 APOH TMEM102 NOS1AP CPEB2 SFRP1 CRIM1 ZNF703 PAPPA ADARB1 IVNS1ABP ARID5B SPNS2 SIPA1L1 KCNH4 CCDC169 GRHL3 TBKBP1 WNT10A KLHL30 SOX18 C1QTNF1 TMEM229A LAMB3 DHX33 BMP6 SOX12 GSE1 PDGFC DLX3 HYAL2 PTGER3 NR0B1 PTPN22 INSC SH2B3 BTBD17 MAPK15 IRS1 SLC6A15 SYT4 SH2B2 EN2 RIMBP2 BCL11B TRPM4 CBLN2 DGAT2 SOX6 ZNRF3 SLFN12 MBD3L5 PRMT2IP UPP1 SMAD6 CEACAM6 SH2D5 ABCD1 LYPD1 GJA1 TES DRD1 TNS1 MBD3L3 PDE1A GDF6 DCAF4 CD83 CDH6 CACHD1 HOOK1 PRDM8 FZD8 CALCB LRFN4 DKK2 FAM167A KCND1 LIMA1 FAM89A KLHDC7A FAM43B IGFBP3 RNF207 WNT5A DMRTA2 F2R CLMB MEIS1 NACC2 JAG2 HSPA12B BMP2 KIRREL3 DUSP2 MSX1 FAM43A FMNL1 XG CTCFL BAHCC1 PAK6 SEMA5B LINGO1 BCL9L CCDC9B NETO1 ZNF630 PRR5 THBS2 CCR7 TRPM8 NPTX2 TOGARAM2 GJD3 RFLNA RASGEF1B PGLYRP2 HPDL SAMD11 MYC HLF PNMA6A BRINP1 MAFA TYSND1 IFFO2 CD79A ALX4 GABRQ PCDH10 MAPT NGFR RGS3 NKX2-2 TRIB1 TSHZ3 TBX3 XYLT1 DUSP4 ZBTB16 PLEKHG5 BMPER HK2 UAP1L1 CAMKV SEMA6B ACTN2 MYPN GALNT6 HES7 SREBF1 MBD3L2B DAW1 MC1R MDGA1 EBF3 POLR1B PLEKHS1 AMER1 KCNC4 ABCA13 NR2F1 SLC24A3 DLG2 WNT6 ID1 TNFRSF25 DAPK1 FEV RNF152 C1orf21 SH2D2A UAP1 B3GAT1 GABRE ABHD6 AHRR NWD1 HS3ST4 MSX2 CLDN1 PLXDC2 LIPI TTC29 KANK3 PHLDA2 ITGB5 AMOT NRP1 MAP7D2 LRFN5 PARM1 MUC19 BAMBI SMTNL2 FAM86B1 EMX1 OLFM3 GALNTL6 TEF SLC6A8 GRIN2A PUS1 NOL4L RPP25 NXPH3 GFOD1 JAG1 AMN TAFA2 HTR6 SHISA2 RHBDF2 CYP24A1 ANK1 FOXO6 DENND2C EPHA4 CDH5 ARX RTN4R DAB1 SOX2 SHISA9 ERVMER34-1 PGF GPR17 SV2C SNTB1 SOX9 SLCO5A1 TWNK UNCX GLIS2 TRIB2 NTRK1 ZMIZ1 OR4E1 LIN7B NR4A3 APELA KICS2 ASIC2 PPFIA3 PDE4A CITED2 METRNL SLC35F3 NKX6-1 SOX11 RNF44 TAMALIN KCNN1 HAP1 CDKN1C LY6K ZNF239 RRP9 STRA6 AKNA CABLES1 TERT KCNE4 ARC MRO MICAL2 MRM1 ADRA2C TAF4B NRG1 RASA4 ERF BHLHE22 ARPP21 FGFBP3 GATA3 TGFB3 MAB21L3 C3AR1 IRF2BPL TPRG1 SEMA6A QTGAL GPR20 SNAI1 UNC5B TBL1XR1 CXXC5 CYP2F1 NPY1R TMEM119 ZNF296 TTLL6 COMTD1 EPOR PNPLA3 VCAM1 ESRRB EEF1AKMT4 RIN2 HAND1 FJX1 ST3GAL4 PAX7 SLC17A7 PDZRN3 TMEM196 UFSP1 DNLZ SYNGR3 NUGGC SHISAL1 CUEDC1 SSBP4 CDH12 S1PR2 DTX1 CCND2 PKNOX2 KCNQ5 DAPK2 CAV1 DSEL RGL1 KDSR RHOH TLR5 PNKD SLC16A6 HOXB9 CPNE4 LMO2 TRMT9B ROBO2 APCDD1 NR1D2 C4orf36 ST3GAL1 CEBPA MAML3 UNC5A TMEM200A VWCE GADD45G CDH20 GABRB2 FOS SLC19A1 COL13A1 TFAP4 UNC80 HS6ST1 KLHL31 TMEFF2 AKAP1 RP1 PPRC1 SLC7A2 TGM2 KCNH2 GRIK3 PRSS35 BMF ELK3 PLPP6 BCL6B CIROZ NOTUM SLFN5 RGS16 FZD1 KLHL29 RTN4RL1 CCDC171 SLC16A3 MORC1 MN1 CACNB2 AMER2 FAM240C OR4E2 OPRD1 PRND PEAR1 EGR2 KAZN CCND1 KIT CD248 MIDN JPH1 GADL1 MAFB RAP1GAP PDGFRA CRACDL LCNL1 ATXN1 ARL4C SLC4A4 DDN NR2F2 PCDH17 EPHA3 PAQR5 PUS7 EMCN LCN10 EPHB1 HOXB13 HOXA13 MYBBP1A ZSWIM6 CAMK1G SLC6A6 TSKU S1PR3 GNGT2 ASPNAT NAV1 KMO CHST13 BNC1 CXCL12 GBP6 RCL1 STUM ANKRD34A PCK1 KCNE3 ARHGEF16 KCNMA1 CHSY3 DLX5 ITPRID1 PTCHD1 OLFML2B TFEC JAKMIP2 ADAMTS10 URB2 HES4 ZCCHC24 PLEC TAFA5 TMT1B SLC29A3 ISM2 CHD7 TENT5A GLI1 PCDH19 HIVEP3 CYRIA SLIT2 PLEKHA6 RASA3 PWWP2B ID2 PDGFRB BARHL2 THY1 SOCS2 DKK3 DUSP26 KASH5 ADGRA1 SYT6 RUNX3 PLD6 LENG9 TFAP2B KIF26B CHRM1 ESRRA SHISA7 NTN4 BTG2 SPHK1 GPER1 CCDC8 FERMT1 HES6 LONRF1 TPTE2 MYO16 BNC2 DUSP7 POU3F2 PALM2AKAP2 RIPOR3 SCN1A ADGRG7 RCN3 IL1RAP INAFM2 EFNB2 KCNA2 ZBTB7C EDNRA MYO10 HES1 HRK EPHA7 PER3 BCL3 PKP2 RYR2 CCDC33 EFNB1 RBM38 OLFML3 MAP3K5 SLC34A2 TOX2 JCAD HR ETS2 SOX8 GNL3 SLFN12L MPP3 ATOH8 SLC25A22 DRAM1 FLRT2 ANGPTL4 MDFI TRHDE IQSEC3 CLDN16 HOXC4 CHST1 PPAN FRMD6 TLE1 TMC6 NDST3 NALF2 FGF19 RAB31 IGSF21 DCDC2 RDH10 GRM2 ANOS1 PDE9A LOXHD1 DTX4 MNT TAFA3 SLC1A3 CLUH FOXP2 MAF PPARGC1B TLE4 NUAK1 FAM110D ADAMTS1 SLAIN1 PMEPA1 HOXD13 POLR1G SCX PRAMEF1 TLE3 GPR153 JARID2 DLGAP1 SMAD7 MYLIP ZNF485 TNF COLGALT2 TMEM100 CAMKK1 TWIST1 MMP15 CEBPB PFKFB3 ZCCHC12 ID4 PRMT8 NOG IMPDH1 FSTL3 SOX4 NOP16 SLC2A4 EVX2 INKA1 LRIG1 SLC7A5
Column: 44319_2025_552_MOESM10_ESM.xlsx-Sheet1-dataset_EV6_A485_DEGs_including_log2FC_and_padjust_values

Genes (510): ERF ZCCHC12 SEMA6A JADE2 NR4A3 CITED2 SNAI1 TOX2 SLC29A2 FAM110D DRD1 ABTB2 FOS EGR2 SH2B2 SMAD6 KASH5 TENT5A GLI1 VAX1 HOXD10 S1PR2 GADL1 TBKBP1 FAM43A ABHD6 EPHA3 MSX2 LIN7B NRG1 SLITRK3 CYP24A1 PDE4A HSD11B2 NPY1R TRDN BHLHE22 ZFHX4 TMC6 MYPN ID4 CHRM2 MBD3L3 TAMALIN TMEM171 BMPER HAP1 KIT KDM6B RTL1 STEAP2 KLF11 GPSM1 IKZF2 RBM11 CACNB2 CCND1 PEAR1 POU3F2 KCNC4 GPR39 DSEL GADD45G STUM MC1R SV2C LENG9 TBL1XR1 ARHGAP23 DMRTA2 PCDH8 WNT5A GATA3 MAF APELA ZIC2 CCDC9B RARA ZNF503 ST3GAL1 VASN FSTL3 BTG2 NUAK1 RUNX1T1 TES SREBF1 PPARGC1B CYP26B1 INSC HIVEP1 JARID2 TMEM229A PRAMEF1 UNCX BCL9L MBD3L5 TMEFF2 PAK6 HOXB9 FMNL1 IGFBP3 TPBG EPHA7 HOOK1 NKX2-4 TWIST1 TIMP3 ZIC5 GBP6 CAMKK1 CYP1B1 OR4E1 ZNF703 PTGER3 PRMT8 DLX5 TLE3 MICAL2 ARX IER5L S1PR3 C4orf36 ANKRD63 VAV1 ALX4 ZBTB7B SOX11 EPHB1 PRDM8 GLIS2 ISLR KCNH4 TTLL6 HDAC7 ZSWIM6 ZNF385A RASGRP2 ABI3 BRINP1 IER2 BAMBI SMAD9 TP63 GLI3 ATOSB ARID3A SHANK1 ARPP21 GSE1 LBH NAB2 EDNRA TGIF1 TGFB3 PPFIA3 HAND1 KDSR SHB ARID5B RTN4RL1 TFAP2A HOXB13 TCF4 BMP2 AMER2 ADAMTS1 IRS2 ZNF630 FRMD6 PDGFRB H2BC3 UNC5B LCNL1 EMX2 MNT LOXHD1 NKX6-1 ARC ADRA1D MYEOV KIF26B LRATD2 GRHL3 MIDN GAS1 SLFN5 ETS2 PWWP2B MEIS1 BMF SOX4 COLGALT2 SYT6 ROR1 LIMA1 TRIB2 PAX7 NXPH3 KCNF1 TMEM100 RASD2 NFIA CHAT SLC16A3 PMEPA1 HR PCDH10 SRRM4 TLL1 ID3 HPDL RCOR2 EFNB1 FAM181B NOL4L BTBD17 CBLN2 GDF6 EVX2 DGKI GFRA2 DKK3 ANGPTL4 JAG2 SLCO4A1 JAKMIP2 KCNA2 KANK3 CHRM1 SCNN1G KCNE4 SHISA2 PNMA6A HOXC11 EPHA4 PER1 MRGPRF POU3F1 BNC2 EPHA2 KCNE3 ADRB1 RAB3IL1 LRRC4C LRFN5 LGR4 TMEM37 LCN10 TMEM119 SERTAD4 JCAD ACTN2 FJX1 FOXO6 PKNOX2 F2R TBC1D9 MAPK15 RIPOR3 CDKN1C EFNB2 DUSP2 FAM167A SH2B3 ZNF467 RGL1 DLG4 CCR7 COL19A1 MAML3 IRF2BPL AKNA KLF16 PDGFRA CYRIA COL13A1 BCL3 RCN3 HOXA13 NDST3 ANKRD34A PTPN22 PLPP6 CER1 ID2 UNC5A AMOT ID1 CCDC33 SOX8 NFATC4 ATXN1 C1orf226 RNF152 IRF2BP2 YPEL5 OR4E2 KIFC3 PADI1 CACNA1I CD248 CRB2 TNS1 ARTN METRNL KIRREL1 FERMT1 HOXC4 PRSS35 TMEM200A LHFPL6 NACC2 EN2 ADRB3 ADAMTS4 GABRE CABLES1 DLX3 FLRT3 SNX18 NTN4 PRRT4 RHOH EMILIN1 MAFB SLFN12L DKK2 IQSEC3 NETO1 PDGFC DCDC2 PIK3R1 CCDC171 MN1 PTCH1 SOX2 NR1D1 TRPM8 TPRG1 SOX12 SH3TC1 KCND1 PLEKHA2 FZD1 NAV1 VCAM1 SLITRK6 EMCN GJA1 ABCD1 PDE4D RHBDF1 DUSP7 ASIC2 CHST1 RP1 KLF10 CDK5R2 NYNRIN TIPARP RGS3 NDST4 IGF1 SOX18 IFFO2 SHISA9 IRAG1 LAMB3 HRK H2BC6 NR0B1 H1-6 TLE4 TMT1B WNT10A ADGRG7 DLG2 AHRR ZMIZ1 GPR20 EMX1 NR2F2 ZEB2 SERTAD3 SCX BCOR KIF19 SPACA6 PRR5L LYPD1 NOG KLF3 POU4F2 KMO SAMD5 DTX4 CPEB2 BNC1 SLCO5A1 MYLIP TRIB1 ARHGEF2 ADRA2C SAMD11 ARL4C ESRRB PLEKHS1 SPHK1 RAP1GAP GPR17 NTNG1 STRA6 C6orf141 SMPD1 SMAD7 NRP1 ZFP36L1 MYCN FAM240C ARHGEF16 CRACR2B BHLHE40 HES1 KLHDC7A PLEKHG5 CXXC5 EBF3 AHNAK PTGER4 OLFML2B MAP7D2 WNT6 NR2F1 MYC TOGARAM2 NKX2-2 CDH6 DAW1 IRS1 CUEDC1 MAFA MAB21L3 TLE1 PCDH17 RASGEF1B PRRX2 SNTB1 PCDH19 MYO7B C3AR1 TEKT2 KIF25 STC1 JAG1 DUSP4 PRRX1 MAP3K5 ZNF280C GABRB2 NOS1AP RIPK4 SGK1 HIVEP3 PGF LIPI DUSP26 ADM MBD3L2B CRYBG1 NEUROD6 GABRQ AHDC1 PARM1 SH2D2A FAT4 KSR1 PDE1A ETV5 BAHCC1 NRXN2 HOXD13 OTX2 FGF19 SOX9 EPOR CDH20 KIAA1217 ATOH8 INAFM2 LMO2 SOCS2 L1TD1 PRND HSD17B2 FZD8 DAPK1 HOXD11 ADAMTS10 PDE1B INKA1 RIN2 FLRT2 KIF26A EGFLAM TLR5 RARG RGS16 DENND2C DHRS3
Column: 44319_2025_552_MOESM11_ESM.xlsx-Sheet1-Dataset_EV7_dCBP1_DEGs_including_log2FC_and_padjust_values

Paper: PMC12508431
